Paper: PMC8797341
Gene lists read by software from the paper's tables and supplementary files (Rummagene). Names were converted to human gene symbols, whatever the organism studied; row order is not kept.

Column: tcr-08-08-2924.nxml--Target
Caption: IMA has distinct molecular characteristics (**Table 1**)  Current target and therapy of IMAEGFRALKNRG1KRASB7-H3PD-L1
Genes (6): CD274, CD276, EGFR, ALK, NRG1, KRAS
